Gene lists read by software from the paper's tables and supplementary files (Rummagene). Names were converted to human gene symbols, whatever the organism studied; row order is not kept.

Genes (21): MT1E LILRA3 MT1M MT1G MT1X CHI3L1 MT1A GJB2 PDK4 CCL23 STAT1 MT2A ALB FCER1A TNFAIP6 CD52 SLC39A8 MAP1LC3A MT1F MT1H IDO1
Column: 41598_2019_38985_MOESM1_ESM.docx-0-Gene
Caption: by BmA at nominal significance (P ≤ 0.05) and a FC ≥1.5 (Supplementary Figure **S1**)  Supplementary Information

Genes (28): VMO1 ALB MT1G C10orf67 PDLIM7 CXCL5 MT1M MT1F PLEKHG3 PTX3 NOCT G0S2 MMP9 CXCL6 EVI2A CD52 ADAM19 CLEC4A CD14 CD93 MT1H PECAM1 TNFRSF21 CCL20 PPBP LTA4H EVI2B RPL10L
Column: 41598_2019_38985_MOESM1_ESM.docx-1-Symbol
Caption: by BmA at nominal significance (P ≤ 0.05) and a FC ≥1.5 (Supplementary Figure **S1**)  Supplementary Information

Paper: PMC6385373
